Paper: PMC11607228
Source: Rummagene, which extracts columns of genes from supplementary tables. Genes are given as human symbols even where the study used another organism, and not in the table's order.

Column: 40119_2024_386_MOESM1_ESM.pdf-3-IN
Genes (6): BSG CASP4 CD44 DCX ELANE FLT3LG
